Paper: PMC4181662
Gene lists read by software from the paper's tables and supplementary files (Rummagene). Names were converted to human gene symbols, whatever the organism studied; row order is not kept.

Column: 1755-8794-7-56.nxml--Gene_name; 1755-8794-7-56.nxml--Ensembl_gene_ID
Caption: custom, targeted gene capture was designed using the Agilent SureSelect Target Enrichment kit (Table **3**)  Targeted capture gene listACTA2ACVR1APCARG2AXIN1AXIN2B3GAT3BGLAPBMP2BMP4BMPR1ABMPR1BBMPR2CAMK1CAV1CDH5DLG4DLL1DLL3DLL4ENGFGF2FGF8FLT1GATA4GATA5GATA6GLI1GLI2GLI3GRIN2DGUCY1A3GUCY1B3HEY1HEY2HEYLHSP90AA1HSP90AB1HSP90B1JAG1JAG2KCNJ2KLF2MCTP2MMP2MSX1MSX2NFATC1NKX2-5NOS1NOS2NOS3NOTCH1NOTCH2NOTCH3NOTCH4PIGFPLXNA2PPARGPPP3CAPRKAR1BPRKCAPSEN1PSEN2PTCH1PTCH2RARARARBRARGRUNX2RXRARXRBRXRGSCNN1DSEMA3CSHHSMOSNAI1SNAI2SNAI3SOX9TBX1TBX2TBX20TBX5TGFB1TGFBR1TGFBR2TWIST1UFD1LVEGFAVEGFBVEGFCWNT2WNT4WT1ZNF236
Genes (97): BMP4 GATA6 GLI3 HSP90B1 SHH MCTP2 TBX2 GLI2 ACVR1 TGFBR2 NOS3 JAG2 HSP90AB1 NFATC1 PRKCA BMP2 TBX5 PSEN1 RXRG RUNX2 TBX20 RXRB SCNN1D ARG2 SEMA3C SOX9 B3GAT3 UFD1 MSX2 SMO NOS2 PTCH2 ACTA2 BMPR1A GLI1 DLG4 KLF2 PPARG APC TGFB1 BGLAP AXIN1 NKX2-5 NOS1 BMPR1B HEY2 TGFBR1 DLL3 PLXNA2 CDH5 VEGFA TBX1 WNT2 DLL4 TWIST1 PPP3CA SNAI3 KCNJ2 BMPR2 SNAI1 PRKAR1B DLL1 CAMK1 SNAI2 HEY1 WT1 RARA GRIN2D FGF8 PSEN2 ZNF236 HEYL PTCH1 MMP2 NOTCH2 GATA4 PIGF ENG GUCY1A1 WNT4 CAV1 VEGFB MSX1 RARB NOTCH4 HSP90AA1 FLT1 JAG1 NOTCH1 VEGFC GATA5 RXRA FGF2 GUCY1B1 RARG AXIN2 NOTCH3
